Paper: PMC9427323
Source: Rummagene, which extracts columns of genes from supplementary tables. Genes are given as human symbols even where the study used another organism, and not in the table's order.

Column: CMMM2022-2957731.nxml--Genes_symbol
Caption: diagnosing sarcopenia was MT1X, FAM171A1, ZNF415, ARHGAP36, CISD1, ETNPPL, and WISP2, as listed in **Table 3**  Evaluation of key DEG diagnostic capabilitiesMT1XFAM171A1ZNF415ARHGAP36CISD1ETNPPLWISP2
Genes (7): MT1X, ARHGAP36, ETNPPL, CISD1, ZNF415, FAM171A1, CCN5
